Paper: PMC10066687
Gene lists read by software from the paper's tables and supplementary files (Rummagene). Names were converted to human gene symbols, whatever the organism studied; row order is not kept.

Column: peerj-11-15007-s001.xlsx-Klebsiella_pneumoniae-Isolate_code
Caption: Gram negative raw data  Click here for additional data file
Genes (20): KRT32 KRT10 KRT4 KRT26 KRT15 KRT9 KRT25 KRT16 KRT1 KRT3 KRT19 KRT5 KRT18 KRT23 KRT17 KRT31 KRT24 KRT27 KRT20 KRT14
